Paper: PMC9468065 (part 2 of 3)
Source: Rummagene, which extracts columns of genes from supplementary tables. Genes are given as human symbols even where the study used another organism, and not in the table's order.

Column: 702_2022_2530_MOESM1_ESM.xlsx-iBAQ_Output-Gene_names_1
Caption: Supplementary file1 (XLSX 2791 KB)
Genes (2478): A2M, AAK1, AARS1, AASDHPPT, ABAT, ABCB6, ABCB7, ABCE1, ABCF1, ABCF3, ABHD10, ABHD11, ABHD12, ABHD14B, ABHD16A, ABI1, ABI2, ABLIM1, ABR, ACAA1, ACAA2, ACAD10, ACAD8, ACAD9, ACADM, ACADSB, ACADVL, ACAT1, ACAT2, ACBD3, ACBD7, ACHE, ACLY, ACO1, ACO2, ACOT13, ACOT7, ACOT8, ACOT9, ACOX1, ACP1, ACP2, ACSBG1, ACSF3, ACSL3, ACSL4, ACSL6, ACSS1, ACTBL2, ACTG1, ACTN1, ACTN2, ACTN4, ACTR10, ACTR1A, ACTR1B, ACTR2, ACTR3, ACYP1, ACYP2, ADAM10, ADAM22, ADAM23, ADAMTS20, ADAP1, ADAR, ADCY5, ADD1, ADD2, ADD3, ADGB, ADH5, ADH7, ADIRF, ADISSP, ADK, ADO, ADSS2, AFG3L2, AGAP3, AGK, AGL, AGPAT1, AGPAT3, AGPAT4, AGPAT5, AGRN, AGT, AHCY, AHCYL1, AHCYL2, AHNAK, AHNAK2, AHSA1, AIDA, AIF1L, AIFM1, AIMP1, AIMP2, AIP, AK1, AK2, AK3, AK4, AK5, AKAP12, AKAP19, AKR1A1, AKR1B1, AKR7A2, ALAD, ALCAM, ALDH18A1, ALDH1A1, ALDH1L1, ALDH2, ALDH3A2, ALDH4A1, ALDH5A1, ALDH6A1, ALDH7A1, ALDH9A1, ALDOA, ALDOC, ALKBH7, ALYREF, AMER2, AMPD2, AMPH, ANK1, ANK2, ANK3, ANKFY1, ANKH, ANKMY2, ANKRD63, ANLN, ANP32E, ANXA1, ANXA11, ANXA3, ANXA4, ANXA5, ANXA6, ANXA7, AP1B1, AP1G1, AP1M1, AP1S1, AP2A1, AP2A2, AP2B1, AP2M1, AP2S1, AP3B2, AP3D1, AP3M2, APBA1, APEH, APEX1, APLP1, APMAP, APOA1, APOD, APOE, APOL2, APOO, APOOL, APP, APPL1, APPL2, APRT, AQP4, ARCN1, ARF4, ARF5, ARF6, ARFGAP2, ARFGEF1, ARFGEF2, ARFGEF3, ARG1, ARHGAP1, ARHGDIA, ARHGDIB, ARL1, ARL2, ARL3, ARL6IP4, ARL6IP5, ARL8A, ARL8B, ARMC1, ARMC10, ARMCX2, ARMCX3, ARPC1A, ARPC2, ARPC3, ARPC5, ARPC5L, ARPP19, ARRB1, ARSA, ARSB, ASAH1, ASMTL, ASNS, ASPA, ASPH, ASRGL1, ASS1, ATAD1, ATAD3A, ATAD3B, ATAT1, ATCAY, ATG3, ATG4B, ATIC, ATL1, ATL3, ATOX1, ATP13A1, ATP13A2, ATP1A1, ATP1A2, ATP1A3, ATP1B1, ATP1B2, ATP1B3, ATP2A2, ATP2B1, ATP2B2, ATP2B3, ATP2B4, ATP2C1, ATP5F1A, ATP5F1B, ATP5F1C, ATP5F1D, ATP5ME, ATP5MG, ATP5PB, ATP5PD, ATP5PF, ATP5PO, ATP6AP1, ATP6AP2, ATP6V0A1, ATP6V0C, ATP6V0D1, ATP6V0D2, ATP6V1A, ATP6V1B2, ATP6V1C1, ATP6V1D, ATP6V1E1, ATP6V1F, ATP6V1G1, ATP6V1H, ATP8A1, ATP8A2, ATP9A, ATPAF1, ATPAF2, ATRIP, ATXN10, ATXN2, ATXN2L, AUH, AZGP1, B2M, B3GAT3, B4GAT1, BAG3, BAIAP2, BASP1, BBOX1, BCAN, BCAP31, BCAS1, BCAT1, BCKDHA, BCKDHB, BCL2L13, BCS1L, BDH1, BDH2, BIN1, BKGD, BLMH, BLVRA, BLVRB, BPNT1, BRI3BP, BRK1, BROX, BSCL2, BSG, BSN, BTF3, BTF3L4, BZW1, C19orf25, C1QB, C1QBP, C1QC, C2CD2, C2CD2L, C2orf80, C3, C4A, C6orf136, CA1, CA2, CAB39, CAB39L, CACNA2D1, CACNA2D2, CACNA2D3, CACYBP, CADM1, CADM2, CADM3, CADM4, CADPS, CADPS2, CALB1, CALB2, CALD1, CALML5, CALR, CALU, CAMK1, CAMK1D, CAMK2A, CAMK2B, CAMK2D, CAMK2G, CAMK4, CAMKV, CAMLG, CAND1, CANX, CAP1, CAP2, CAPG, CAPN1, CAPN2, CAPNS1, CAPRIN1, CAPRIN2, CAPS, CAPZA1, CAPZA2, CAPZB, CARHSP1, CARMIL2, CARNS1, CARS1, CASK, CASKIN1, CASP14, CAST, CAT, CAVIN1, CBLN1, CBR1, CBR3, CBR4, CBS, CC2D1A, CCAR2, CCDC124, CCDC136, CCDC22, CCDC47, CCDC6, CCDC88C, CCS, CCT2, CCT3, CCT4, CCT5, CCT6A, CCT6B, CCT7, CCT8, CD200, CD44, CD47, CD59, CD63, CD81, CD82, CD9, CDC37, CDC42, CDC42BPB, CDC42BPG, CDC42EP1, CDC42EP4, CDC50A, CDH13, CDH2, CDK5, CDS2, CDV3, CELF2, CELF4, CEND1, CEP170B, CEPT1, CETN2, CFL1, CFL2, CHCHD3, CHCHD4, CHCHD6, CHGA, CHGB, CHI3L1, CHID1, CHL1, CHMP2A, CHMP4B, CHMP5, CHMP6, CHORDC1, CHP1, CIRBP, CISD1, CISD2, CKAP4, CKAP5, CKB, CKMT2, CLASP2, CLCN6, CLCN7, CLIC1, CLIC4, CLIP1, CLIP2, CLNS1A, CLPB, CLPTM1, CLPTM1L, CLSTN3, CLTA, CLTB, CLTC, CLTCL1, CLU, CLUH, CLVS2, CLYBL, CMAS, CMBL, CMPK1, CMTM5, CNDP2, CNN3, CNP, CNPY2, CNPY3, CNRIP1, CNTN1, CNTN2, CNTNAP1, CNTNAP2, COA6, COASY, COCH, COL18A1, COL1A1, COL1A2, COL4A2, COMMD10, COMMD4, COMMD7, COMT, COPA, COPB1, COPB2, COPE, COPG1, COPG2, COPS2, COPS3, COPS4, COPS5, COPS6, COPS7A, COPS8, COPZ1, COQ8A, COQ9, CORO1A, CORO1B, CORO1C, CORO2A, CORO2B, COTL1, COX4I1, COX5A, COX5B, COX6A1, COX6B1, COX6C, COX7A2L, COX7C, COX8A, CP, CPE, CPLX1, CPLX2, CPNE1, CPNE5, CPNE6, CPPED1, CPQ, CPT1A, CPT2, CRABP1, CRAT, CREG1, CRELD1, CRIP2, CRK, CRKL, CRMP1, CRYL1, CRYM, CRYZ, CS, CSDE1, CSE1L, CSRP1, CST3, CSTA, CSTB, CTBP1, CTNNA1, CTNNA2, CTNNB1, CTNND2, CTSA, CTSB, CTSD, CTSF, CTSL, CTSZ, CTTN, CUL1, CUL2, CUL3, CUL4B, CUL5, CUTA, CYB5A, CYB5B, CYB5R1, CYB5R3, CYBRD1, CYC1, CYCS, CYFIP1, CYFIP2, CYP2J2, CYP2S1, CYP51A1, CYRIA, CYRIB, CZIB, DAAM2, DAD1, DAG1, DAP3, DARS1, DAZAP1, DBI, DBN1, DBNL, DBT, DCAKD, DCD, DCLK1, DCLK2, DCPH1, DCTN2, DCTN3, DCTN4, DCTN6, DCXR, DDAH1, DDAH2, DDB1, DDC, DDOST, DDRGK1, DDX1, DDX17, DDX3X, DDX3Y, DDX42, DDX5, DDX6, DECR1, DENR, DFFA, DGLUCY, DHRS7, DHX15, DHX30, DHX36, DHX8, DHX9, DIABLO, DIP2B, DIRAS1, DIRAS2, DKK3, DLAT, DLD, DLG1, DLG2, DLG4, DLST, DMAC2L, DMTN, DMWD, DMXL2, DNAH3, DNAJA1, DNAJA2, DNAJA3, DNAJA4, DNAJB1, DNAJB11, DNAJB14, DNAJB2, DNAJB4, DNAJB6, DNAJC10, DNAJC11, DNAJC19, DNAJC3, DNAJC5, DNAJC6, DNAJC8, DNASE2, DNER, DNM1, DNM1L, DNM2, DNM3, DNPEP, DNPH1, DPM1, DPM3, DPP10, DPP3, DPP6, DPP7, DPYSL2, DPYSL3, DPYSL4, DPYSL5, DRG1, DSC1, DSG1, DSP, DST, DSTN, DTD1, DTNA, DUSP3, DUT, DYNC1H1, DYNC1I1, DYNC1I2, DYNC1LI1, DYNC1LI2, DYNLL1, DYNLL2, DYNLRB1, DYNLT3, DYSF, ECH1, ECHDC1, ECHS1, ECI2, ECSIT, EDF1, EEA1, EEF1A2, EEF1B2, EEF1D, EEF1G, EEF2, EFHD2, EFR3B, EFTUD2, EHD1, EHD3, EIF2A, EIF2AK2, EIF2B4, EIF2B5, EIF2S1, EIF2S2, EIF3A, EIF3B, EIF3D, EIF3E, EIF3F, EIF3G, EIF3H, EIF3I, EIF3J, EIF3K, EIF3L, EIF4A1, EIF4A2, EIF4B, EIF4E, EIF4G1, EIF4G2, EIF4G3, EIF4H, EIF5, EIF6, ELAPOR2, ELAVL2, ELAVL3, ELAVL4, ELMO1, ELOB, ELOC, EMC1, EMC2, EMC3, EMC7, EMC8, EMD, EML2, ENDOD1, ENO1, ENO2, ENOPH1, ENPP6, EPB41L1, EPB41L2, EPB41L3, EPDR1, EPHB6, EPHX1, EPHX2, EPM2AIP1, EPN1, EPN2, EPN3, EPRS1, EPS15, EPS15L1, ERGIC1, ERLEC1, ERLIN2, ERMN, ERMP1, ERO1A, ERP29, ERP44, ESD, ESYT1, ESYT2, ETF1, ETFA, ETFB, ETFDH, ETHE1, EVL, EXOC1, EXOC2, EXOC3, EXOC4, EXOC6B, EXOG, EZR, F13A1, F3, FABP3, FABP5, FABP7, FAF2, FAH, FAHD1, FAIM2, FAM120A, FAM162A, FAM169A, FAM184B, FAM234B, FAM241B, FARP1, FARSA, FARSB, FASN, FASTKD2, FASTKD4, FBLL1, FBXO2, FDPS, FDXR, FECH, FERMT2, FGA, FGB, FGG, FH, FHL1, FIS1, FKBP15, FKBP1B, FKBP2, FKBP3, FKBP4, FKBP8, FLII, FLNA, FLNB, FLNC, FLOT1, FLOT2, FMNL2, FMR1, FN3K, FN3KRP, FNBP1, FSCN1, FSD1, FSD1L, FTH1, FTL, FUBP1, FUCA1, FUNDC2, FUS, FXR1, FXR2, FXYD1, FXYD6, FYN, G3BP1, G3BP2, G6PC3, G6PD, GAA, GABARAPL2, GABBR1, GAD1, GAD2, GALNS, GALNT2, GANAB, GAP43, GAPDH, GART, GATD1, GATD3, GBA1, GBA2, GBE1, GBF1, GCAT, GCDH, GCLC, GCSH, GDA, GDAP1, GDAP1L1, GDI1, GDI2, GDPD1, GET3, GET4, GFAP, GFM1, GFPT1, GGCT, GGH, GIT1, GJA1, GLA, GLB1, GLG1, GLIPR2, GLO1, GLOD4, GLRX, GLRX3, GLRX5, GLS, GLTP, GLUL, GM2A, GMFB, GMPR, GMPR2, GNA11, GNA13, GNAI1, GNAI2, GNAI3, GNAL, GNAO1, GNAQ, GNAS, GNAZ, GNB1, GNB2, GNB4, GNB5, GNG12, GNG2, GNG3, GNG4, GNG7, GNL1, GNPDA1, GNPDA2, GNPTG, GNS, GOLGA2, GOLGA4, GOLGA7, GOLGB1, GOLPH3L, GORASP2, GOT1, GOT2, GPD1, GPD1L, GPD2, GPHN, GPI, GPM6A, GPM6B, GPR107, GPR158, GPRC5B, GPS1, GPX1, GPX4, GRB2, GRHPR, GRIPAP1, GRM3, GRPEL1, GSDME, GSK3A, GSK3B, GSPT1, GSR, GSS, GSTK1, GSTM1, GSTM2, GSTM3, GSTO1, GSTP1, GSTT1, GUCY1B1, GUK1, GYG1, H1-0, H1-10, H4C1, HABP4, HACD3, HACL2, HADH, HADHA, HADHB, HAGH, HAPLN1, HAPLN2, HAPLN4, HARS1, HARS2, HBA1, HBD, HBS1L, HDGF, HDGFL3, HDHD2, HDHD3, HDLBP, HEBP1, HEBP2, HEPACAM, HEXA, HEXB, HGS, HIBADH, HIBCH, HINT1, HINT2, HINT3, HK1, HLA-B, HMGB1, HMGCS1, HMOX2, HNMT, HNRNPA0, HNRNPA2B1, HNRNPA3, HNRNPAB, HNRNPD, HNRNPH1, HNRNPH2, HNRNPH3, HNRNPK, HNRNPL, HNRNPM, HNRNPR, HNRNPU, HNRNPUL1, HOOK3, HP1BP3, HPCA, HPCAL1, HPCAL4, HPRT1, HPX, HRAS, HRG, HSD17B10, HSD17B12, HSD17B4, HSD17B8, HSDL1, HSDL2, HSP90AA1, HSP90B1, HSPA12A, HSPA12B, HSPA13, HSPA2, HSPA4, HSPA4L, HSPA5, HSPA8, HSPA9, HSPB1, HSPB6, HSPB8, HSPBP1, HSPD1, HSPG2, HSPH1, HTRA1, HUWE1, HYOU1, IARS1, IARS2, IDH1, IDH2, IDH3A, IDH3B, IDH3G, IDI1, IDS, IGSF1, IGSF8, ILF2, ILF3, IMMT, IMPA1, INA, INF2, INPP1, INPP4A, INPP5A, IPO5, IPO7, IQGAP1, IQSEC1, IRGQ, ISCA1, ISOC1, ISOC2, ITFG1, ITGAV, ITGB1, ITM2B, IVD, JAM2, JAM3, JPT1, JUP, KANK4, KARS1, KATNAL2, KBTBD11, KCNAB2, KCND3, KCNJ6, KCTD12, KDELR1, KDM6B, KDSR, KGD4, KHDRBS1, KHSRP, KIAA0513, KIF13B, KIF1A, KIF21A, KIF2A, KIF3A, KIF5A, KIF5B, KIF5C, KIFAP3, KLC1, KLK13, KMT2A, KPNA3, KPNA4, KPNB1, KRAS, KTN1, KYAT1, KYAT3, L1CAM, LAMB2, LAMC1, LAMP1, LAMP2, LAMP5, LAMTOR1, LAMTOR2, LAMTOR3, LAMTOR4, LAMTOR5, LANCL1, LANCL2, LAP3, LARP1, LARP4, LARS1, LASP1, LDHA, LDHB, LDHD, LETM1, LGALS1, LGALS3, LGALS3BP, LGALSL, LGI1, LGI3, LHPP, LIN7C, LIPA, LLGL1, LMAN1, LMAN2, LMBRD1, LMNA, LMNB2, LNPEP, LONP1, LPCAT4, LPGAT1, LRGUK, LRP1, LRPAP1, LRPPRC, LRRC47, LRRC59, LRRC8A, LSAMP, LSM12, LSM2, LSS, LTA4H, LUC7L2, LY6H, LYNX1, LYPLA1, LYPLAL1, LYRM4, LYZ, LZTFL1, M6PR, MACF1, MACROD1, MACROH2A1, MADD, MAG, MANF, MAOA, MAOB, MAP1A, MAP1B, MAP1LC3A, MAP1S, MAP2, MAP2K1, MAP2K2, MAP2K4, MAP4, MAP6, MAP6D1, MAP7D2, MAPK1, MAPK15, MAPK3, MAPK8IP3, MAPRE1, MAPRE2, MAPRE3, MAPT, MARCKS, MARCKSL1, MAT2A, MAT2B, MATR3, MBLAC2, MBOAT7, MBP, MCAM, MCCC1, MCCC2, MCEE, MCTS1, MCU, MDH1, MDH2, ME1, ME2, ME3, MEAK7, MECP2, MECR, MEST, METAP2, METTL6, MFF, MFN2, MGLL, MGST1, MIA3, MIEN1, MIGA1, MIMS1, MIMS2, MKKS, MLC1, MLEC, MMAB, MMGT1, MMUT, MOAP1, MOBP, MOCS2, MOG, MPC2, MPI, MPP2, MPST, MPZ, MRAS, MRPL1, MRPL12, MRPL13, MRPL21, MRPL22, MRPL23, MRPL28, MRPL37, MRPL38, MRPL39, MRPL4, MRPL44, MRPL49, MRPL9, MRPS10, MRPS11, MRPS23, MRPS25, MRPS27, MRPS34, MS4A10, MSI2, MSN, MT-ATP8, MT-CO1, MT-CO2, MT-CO3, MT-ND1, MT-ND4, MT-ND5, MTAP, MTCH1, MTCH2, MTCL3, MTDH, MTERF4, MTHFD1, MTOR, MTPN, MTSS2, MTX1, MTX2, MTX3, MVD, MVP, MX1, MXRA7, MYADM, MYEF2, MYH10, MYH14, MYH9, MYL6, MYLK, MYO18A, MYO1D, MYO5A, MYOM3, NAA10, NAA15, NAAA, NACA, NACAD, NADK2, NAE1, NAGA, NAGK, NAMPT, NANS, NAP1L1, NAP1L4, NAP1L5, NAPA, NAPB, NAPG, NARS1, NAXD, NAXE, NBAS, NBEA, NCAM1, NCAM2, NCAN, NCDN, NCEH1, NCKAP1, NCLN, NCOA7, NCS1, NCSTN, NDRG1, NDRG2, NDRG3, NDRG4, NDUFA10, NDUFA11, NDUFA12, NDUFA13, NDUFA2, NDUFA3, NDUFA5, NDUFA6, NDUFA7, NDUFA8, NDUFA9, NDUFAB1, NDUFAF3, NDUFAF4, NDUFAF6, NDUFAF7, NDUFB1, NDUFB10, NDUFB11, NDUFB3, NDUFB4, NDUFB5, NDUFB7, NDUFB8, NDUFB9, NDUFS1, NDUFS2, NDUFS3, NDUFS4, NDUFS5, NDUFS6, NDUFS7, NDUFS8, NDUFV1, NDUFV2, NDUFV3, NEBL, NECAB2, NECAP1, NEFH, NEFL, NEFM, NEGR1, NEMF, NENF, NFASC, NFS1, NFU1, NGRN, NHERF1, NHERF2, NHLRC3, NID2, NIF3L1, NIN, NINJ2, NIPA1, NIPSNAP1, NIPSNAP2, NIPSNAP3A, NIPSNAP3B, NIT1, NIT2, NME1, NME3, NMT1, NNT, NONO, NOP56, NOP58, NOVA1, NOVA2, NPC1, NPC2, NPEPPS, NPLOC4, NPM1, NQO1, NQO2, NRBP1, NRCAM, NRGN, NRXN3, NSF, NSFL1C, NT5C2, NT5DC1, NTM, NTPCR, NTRK2, NUBPL, NUCB1, NUCKS1, NUCLEOLIN, NUDC, NUDCD2, NUDCD3, NUDT21, NUDT3, NUDT5, NUFIP2, NUTF2, OAT, OBSCN, OCIAD1, OCIAD2, OCRL, OGA, OGDH, OGDHL, OGT, OLA1, OMG, OPA1, OPALIN, OPCML, OPTN, ORM1, OSBP, OSBPL1A, OSBPL8, OSTC, OSTF1, OTUB1, OTUD6B, OXCT1, OXR1, OXSR1, P4HB, PA2G4, PABPC4, PABPN1, PACS1, PACSIN1, PACSIN2, PADI2, PAFAH1B1, PAFAH1B2, PAFAH1B3, PAICS, PAIP1, PAK1, PAK2, PAK3, PALM, PALM2AKAP2, PAM, PANK4, PARK7, PARP1, PBXIP1, PC, PCBD1, PCBP1, PCBP2, PCCA, PCCB, PCDH1, PCK2, PCLO, PCMT1, PCNT, PCP4, PCSK1N, PCYOX1, PCYOX1L, PCYT2, PDAP1, PDCD5, PDCD6, PDCD6IP, PDE10A, PDE12, PDE1B, PDE2A, PDHA1, PDHB, PDHX, PDIA3, PDIA4, PDIA6, PDK2, PDK3, PDXDC1, PDXK, PDXP, PDYN, PEA15, PEBP1, PEF1, PEG10, PENK, PEPD, PEX11B, PEX5L, PFDN1, PFDN2, PFDN4, PFDN5, PFDN6, PFKL, PFKM, PFKP, PFN1, PFN2, PGAM1, PGAM2, PGAP1, PGD, PGK1, PGLS, PGM1, PGM2L1, PGM3, PGP, PGRMC1, PGRMC2, PHACTR1, PHB1, PHB2, PHGDH, PHKA1, PHKG1, PHPT1, PHYHD1, PHYHIP, PHYHIPL, PI4K2A, PI4KA, PICALM, PICK1, PIGT, PIN1, PIP, PIP4K2A, PIP4K2B, PIP4P1, PIP4P2, PIPOX, PIR, PITHD1, PITPNA, PITPNB, PITRM1, PJA2, PKIA, PKM, PLAA, PLBD2, PLCB1, PLCB4, PLCD1, PLCD3, PLCL1, PLCXD3, PLD3, PLEC, PLEKHA6, PLEKHB1, PLIN3, PLP1, PLPBP, PLPP1, PLPP3, PLS3, PLSCR4, PLXNA4, PLXNB1, PMP2, PMPCB, PMVK, PNKD, PNMA1, PNMA2, PNMA8A, PNMA8B, PNP, PNPLA6, PNPO, POLDIP2, POMGNT2, PON2, POR, PPA1, PPA2, PPFIA2, PPFIA3, PPIA, PPIB, PPIF, PPIL3, PPM1A, PPM1E, PPM1H, PPM1L, PPME1, PPP1CA, PPP1CB, PPP1CC, PPP1R14A, PPP1R1A, PPP1R1B, PPP1R21, PPP1R7, PPP2R1A, PPP2R2A, PPP2R5B, PPP2R5D, PPP2R5E, PPP3CA, PPP3CB, PPP3R1, PPP5C, PPT1, PPTC7, PRAF2, PRCP, PRDX1, PRDX2, PRDX3, PRDX4, PRDX5, PRDX6, PREB, PREP, PREPL, PRKACB, PRKACG, PRKAR1A, PRKAR1B, PRKAR2A, PRKAR2B, PRKCA, PRKCB, PRKCG, PRKCSH, PRKDC, PRKRA, PRMT1, PRMT5, PRNP, PRODH, PRPF19, PRPF8, PRPH, PRPSAP1, PRPSAP2, PRR36, PRUNE2, PRXL2A, PRXL2B, PSAP, PSAT1, PSD3, PSIP1, PSMA1, PSMA2, PSMA3, PSMA4, PSMA5, PSMA6, PSMB1, PSMB2, PSMB3, PSMB4, PSMB5, PSMB9, PSMC1, PSMC2, PSMC3, PSMC4, PSMC5, PSMC6, PSMD1, PSMD10, PSMD11, PSMD12, PSMD13, PSMD2, PSMD3, PSMD4, PSMD7, PSMD8, PSMD9, PSME1, PSPC1, PTBP1, PTBP2, PTCD3, PTGDS, PTGES2, PTGES3, PTGR1, PTGR2, PTGR3, PTPN11, PTPN23, PTPN5, PTPRD, PTPRF, PTPRN, PTPRN2, PTPRZ1, PTRH2, PTRHD1, PTX3, PUF60, PURA, PURG, PVALB, PYCR2, PYGB, PYGM, QDPR, QKI, QPRT, RAB10, RAB11FIP5, RAB12, RAB14, RAB18, RAB1A, RAB1B, RAB21, RAB23, RAB2A, RAB2B, RAB35, RAB39B, RAB3A, RAB3B, RAB3C, RAB3D, RAB3GAP2, RAB4A, RAB4B, RAB5A, RAB5B, RAB5C, RAB6A, RAB6B, RAB6C, RAB7A, RAB8A, RAB9B, RABEP1, RABGGTA, RABL6, RAC3, RACK1, RAD23A, RAD23B, RALGAPB, RALY, RAN, RANBP1, RANBP6, RANGAP1, RAP1A, RAP1B, RAP1GAP, RAP1GAP2, RAP1GDS1, RAP2A, RAP2B, RAP2C, RAPGEF2, RARS1, RBM14, RBM39, RBP1, RCAN2, RCN1, RCN2, RDH11, RDH14, RDX, REEP1, REEP2, REEP5, RELCH, RETREG2, REXO2, RGS14, RGS6, RGS7, RHEB, RHOB, RHOG, RHOT1, RIDA, RMDN3, RMND1, RNASET2, RNF13, RNF170, RNH1, RNMT, RNPS1, RO60, ROCK2, ROGDI, RPH3A, RPL10, RPL10A, RPL11, RPL12, RPL13, RPL15, RPL18, RPL18A, RPL19, RPL21, RPL22, RPL23, RPL23A, RPL24, RPL27, RPL27A, RPL28, RPL3, RPL30, RPL31, RPL32, RPL35, RPL35A, RPL36, RPL37A, RPL38, RPL4, RPL5, RPL6, RPL7, RPL7A, RPL8, RPL9, RPLP2, RPN1, RPN2, RPS10-NUDT3, RPS11, RPS12, RPS13, RPS14, RPS15A, RPS16, RPS17, RPS18, RPS19, RPS2, RPS21, RPS23, RPS24, RPS25, RPS27, RPS27L, RPS28, RPS29, RPS3, RPS3A, RPS4X, RPS5, RPS6, RPS7, RPS8, RPS9, RPSA, RRBP1, RTCA, RTCB, RTN1, RTN3, RTN4, RTRAF, RTTN, RUFY3, RUNDC3A, RUVBL1, RUVBL2, RYR2, S100A1, S100A13, S100A16, S100A8, S100A9, S100B, S1PR1, SAA1, SACM1L, SAMM50, SAR1A, SARAF, SARS2, SBDS, SBF1, SCAMP1, SCAMP3, SCAMP5, SCARB2, SCCPDH, SCFD1, SCG2, SCG3, SCG5, SCN1B, SCN2A, SCN3B, SCP2, SCPEP1, SCRN1, SCRN2, SCYL1, SDCBP, SDHA, SDHB, SDHD, SDR39U1, SDSL, SEC13, SEC14L2, SEC22B, SEC23A, SEC23IP, SEC24A, SEC24B, SEC24C, SEC31A, SEC61A2, SEC61B, SEL1L, SELENBP1, SELENOF, SEPTIN10, SEPTIN11, SEPTIN2, SEPTIN3, SEPTIN5, SEPTIN6, SEPTIN7, SEPTIN9, SERINC1, SERPINA1, SERPINA3, SERPINB1, SERPINB12, SERPINB6, SERPINE2, SERPINI1, SEZ6L, SEZ6L2, SF3B1, SF3B3, SF3B4, SFN, SFPQ, SFT2D1, SFXN1, SFXN3, SFXN4, SFXN5, SGIP1, SGSH, SGSM1, SGTA, SGTB, SH3BGRL, SH3BGRL2, SH3BGRL3, SH3GL2, SH3GL3, SH3GLB1, SH3GLB2, SHFL, SHMT2, SHOC2, SHTN1, SIAE, SIRT2, SIRT3, SIRT5, SKIC3, SKIC8, SKP1, SLC12A2, SLC12A5, SLC14A1, SLC16A1, SLC1A2, SLC1A3, SLC1A4, SLC20A2, SLC24A2, SLC25A1, SLC25A10, SLC25A11, SLC25A12, SLC25A13, SLC25A14, SLC25A22, SLC25A25, SLC25A3, SLC25A4, SLC25A40, SLC25A46, SLC25A5, SLC25A6, SLC27A4, SLC2A1, SLC2A13, SLC2A6, SLC32A1, SLC3A2, SLC41A3, SLC44A1, SLC44A2, SLC4A1, SLC4A4, SLC6A1, SLC6A11, SLC6A17, SLC6A3, SLC6A9, SLC7A5, SLC8A1, SLC8A2, SLC9A1, SLC9A6, SLIRP, SLK, SMAP1, SMIM20, SMPD3, SMS, SNAP25, SNAP91, SNCA, SNCB, SNCG, SND1, SNPH, SNRNP200, SNRNP70, SNRPA1, SNRPD1, SNRPD2, SNRPD3, SNRPE, SNTA1, SNTB1, SNU13, SNX1, SNX12, SNX17, SNX2, SNX27, SNX3, SNX5, SNX6, SOD2, SORBS1, SORD, SORL1, SORT1, SPAG9, SPARC, SPARCL1, SPART, SPATA20, SPATS2L, SPG7, SPHK2, SPP1, SPR, SPRYD4, SPTAN1, SPTB, SPTBN1, SPTBN2, SPTBN4, SPTLC1, SQSTM1, SRCIN1, SRI, SRM, SRP14, SRP54, SRP68, SRP72, SRPK2, SRPRA, SRPRB, SRSF1, SRSF7, SSB, SSBP1, SSR1, SSR3, SSR4, STAM, STARD3NL, STAT1, STAT3, STAU1, STAU2, STIM1, STIP1, STK39, STMN1, STOM, STOML2, STRAP, STRN, STT3A, STT3B, STUB1, STUM, STX12, STX1A, STX1B, STX4, STX7, STX8, STXBP1, STXBP3, STXBP5, STXBP5L, STXBP6, SUB1, SUCLA2, SUCLG1, SUCLG2, SUGP2, SUGT1, SULT4A1, SURF6, SV2A, SV2B, SV2C, SVIP, SYBU, SYN1, SYN2, SYN3, SYNCRIP, SYNGR1, SYNGR3, SYNJ1, SYNM, SYNPR, SYP, SYPL1, SYT1, SYT2, SYT5, SYT7, TAC1, TACO1, TAF15, TAGLN, TAGLN2, TAGLN3, TALDO1, TARS1, TARS3, TAX1BP3, TBC1D17, TBC1D22B, TBC1D24, TBCA, TBCB, TBCD, TBXT, TCAF1, TCF25, TCP1, TECR, TERF2IP, TESC, TF, TFAM, TFG, TGM2, TH, THNSL1, TIMM10, TIMM44, TIMM50, TIMM8A, TIMM9, TIMP3, TINAGL1, TIPRL, TJP1, TJP2, TKT, TLN1, TLN2, TM9SF2, TM9SF3, TM9SF4, TMCC3, TMCO1, TMED10, TMED4, TMED9, TMEM109, TMEM11, TMEM126A, TMEM14C, TMEM205, TMEM230, TMEM33, TMEM43, TMEM65, TMLHE, TMOD2, TMPO, TMSB4X, TMT1A, TMX2, TMX3, TMX4, TNC, TNPO1, TNPO2, TNR, TOLLIP, TOM1, TOM1L2, TOMM20, TOMM22, TOMM34, TOMM40, TOMM6, TOMM70, TOR1AIP1, TP53BP1, TPBG, TPD52, TPD52L1, TPD52L2, TPGS1, TPH2, TPI1, TPM1, TPM3, TPP1, TPP2, TPPP, TPPP3, TPR, TPRG1L, TPT1, TRA2A, TRA2B, TRAP1, TRAPPC4, TRIB1, TRIM2, TRIM23, TRIM28, TRIM3, TRIM4, TRUB2, TSC2, TSC22D1, TSFM, TSLIG3A, TSLIG3B, TSN, TST, TTC1, TTLL12, TTR, TTYH1, TUBA4A, TUBA8, TUBAL3, TUBB2A, TUBB3, TUBB4A, TUBB4B, TUBB6, TUFM, TUSC3, TWF1, TWF2, TXN, TXN2, TXNDC17, TXNDC5, TXNL1, TXNRD1, TYRO3, U2AF2, UBA1, UBA2, UBA3, UBAP2L, UBE2K, UBE2L3, UBE2M, UBE2O, UBE2V2, UBL4A, UBQLN2, UBR4, UBXN1, UBXN4, UBXN6, UCHL1, UFL1, UFM1, UFSP2, UGGT1, UGP2, UPF1, UQCC2, UQCRB, UQCRC1, UQCRC2, UQCRH, UQCRQ, UROS, USO1, USP10, USP11, USP14, USP47, USP5, USP7, USP9X, UTRN, UTS2, VAC14, VAMP1, VAMP3, VAMP4, VAMP7, VAPB, VARS1, VAT1, VAT1L, VBP1, VCAN, VCL, VCP, VDAC1, VDAC2, VDAC3, VGF, VIM, VMA21, VPS13C, VPS16, VPS18, VPS26A, VPS26B, VPS26C, VPS29, VPS35, VPS45, VPS4A, VPS4B, VPS51, VPS52, VSNL1, VTI1B, VWA5A, WARS1, WASF1, WASF3, WASHC5, WASL, WBP2, WDR1, WDR13, WDR37, WDR44, WDR47, WDR48, WDR7, WDR87, WFS1, XPNPEP1, XPO1, XPO7, XRCC5, XRCC6, YARS1, YIF1B, YIPF6, YKT6, YTHDF2, YWHAB, YWHAE, YWHAG, YWHAH, YWHAQ, YWHAZ, ZBBX, ZC3H15, ZNF326, ZNF668, ZSCAN18, ZYX
